Paper: PMC11883638
Source: Rummagene, which extracts columns of genes from supplementary tables. Genes are given as human symbols even where the study used another organism, and not in the table's order.

Column: mmc2.docx-1-Targets
Genes (12): AKT1 AR CCND1 EGFR ESR1 FGF2 HSP90AA1 PIK3CA SIRT1 SRC TNF VEGFA
